Gene lists read by software from the paper's tables and supplementary files (Rummagene). Names were converted to human gene symbols, whatever the organism studied; row order is not kept.

Genes (25): BRAF, BTK, CDK2, CDK3, CDK7, CDK9, CHEK1, CHUK, CSF1R, CSNK1D, CSNK1G2, DCLK1, DYRK1B, EGFR, EPHA2, ERBB2, ERBB4, FGFR2, FGFR3, FLT3, GSK3B, IGF1R, IKBKB, MAPK3, PTK2
Column: mmc1.pdf-1-BMPR2

Genes (26): BRAF, BTK, CDK19, CDK2, CDK3, CDK7, CDK9, CHEK1, CHUK, CSF1R, CSNK1D, CSNK1G2, DCLK1, DYRK1B, EGFR, EPHA2, ERBB2, ERBB4, FGFR2, FGFR3, FLT3, GSK3B, IGF1R, IKBKB, MAPK3, PTK2
Column: mmc1.pdf-1-BMPR2_1

Genes (22): CDK16, KIT, MAP2K1, MAP2K2, MAP3K4, MAP3K9, MAPK10, MAPK8, MAPK9, MAPKAPK2, MARK3, MET, MKNK1, MKNK2, PAK1, PAK2, PAK4, PDGFRA, PDGFRB, PDPK1, PIK3C2B, STK11
Column: mmc1.pdf-2-INSR

Genes (26): CDK16, JAK2, JAK3, KIT, MAP2K1, MAP2K2, MAP3K4, MAP3K9, MAPK10, MAPK11, MAPK14, MAPK8, MAPK9, MAPKAPK2, MARK3, MET, MKNK1, MKNK2, PAK1, PAK2, PAK4, PDGFRA, PDGFRB, PDPK1, PIK3C2B, STK11
Column: mmc1.pdf-2-INSR_1

Genes (23): KDR, NTRK1, NUAK2, PIK3CG, PIM1, PIM2, PIM3, PLK1, PLK3, PLK4, PRKCE, RAF1, RET, RIOK2, ROCK2, SRC, SRPK3, STK32C, TEK, TGFBR1, TSSK1B, ULK2, ZAP70
Column: mmc1.pdf-3-PIK3CA

Genes (26): KDR, NTRK1, NUAK2, PIK3CG, PIM1, PIM2, PIM3, PLK1, PLK3, PLK4, PRKACA, PRKCE, RAF1, RET, RIOK2, ROCK2, RPS6KA3, SRC, SRPK3, STK32C, TEK, TGFBR1, TSSK1B, TYK2, ULK2, ZAP70
Column: mmc1.pdf-3-PIK3CA_1

Paper: PMC11873650
